Gene lists read by software from the paper's tables and supplementary files (Rummagene). Names were converted to human gene symbols, whatever the organism studied; row order is not kept.

Genes (28): ACVR2A, ALCAM, ANG, ANGPT1, ANGPTL3, CD40LG, CNTF, CST3, CXCL8, DCN, EREG, FGF21, FN1, FZD4, GDF3, GREM1, KLF4, LCN2, MTDH, PDGFRA, PDGFRB, PLG, PSEN2, SAA1, SERTAD2, TGFBR3, VEGFB, VTN
Column: 41467_2021_23787_MOESM6_ESM.xlsx-Table_S2-Proteins_Abrreviation

Genes (16): ANG, CD40LG, DCN, FAS, FN1, KLF4, LCN2, PDGFA, PDGFRB, PF4, PLG, SAA1, TGFBR3, TNFSF10, VEGFB, VTN
Column: 41467_2021_23787_MOESM6_ESM.xlsx-Fig_S1b-Proteins_Abrreviation

Paper: PMC8185077
